Source: Rummagene, which extracts columns of genes from supplementary tables. Genes are given as human symbols even where the study used another organism, and not in the table's order.

Genes (119): ABL1 AFDN AFF3 AFF4 ARID2 ASXL1 ATM ATRX BCL11B BCL9 BCR BLM BRCA2 BRIP1 BTG1 CBL CCND1 CDK6 CDKN2A CDKN2B CHD4 CNOT3 CREBBP CRLF2 CSF3R CTCF DNM2 DUX4 EBF1 ELL EP300 EPS15 ERG ETV6 EWSR1 FANCA FANCC FANCD2 FANCE FANCF FANCG FBXW7 FCGR2B FLT3 FOXO3 FOXO4 FOXP1 FPGS HLF IKZF1 IKZF3 IL7R IRS4 JAK1 JAK2 JAK3 KDM6A KMT2A KMT2D KRAS LCK LEF1 LMO1 LMO2 LPP LYL1 MLLT10 MSH2 MSH6 MTCP1 NCOR1 NF1 NIPBL NOTCH1 NR3C1 NR3C2 NRAS NSD2 NT5C2 OLIG2 P2RY8 PAX5 PBX1 PHF6 PIK3R1 PML PMS2 PRF1 PRPS1 PRPS2 PTEN PTPN11 PTPRC RAP1GDS1 RB1 RPL10 RPL5 RUNX1 SET SETD2 SH2B3 SH3GL1 STIL TAF15 TAL1 TAL2 TBL1XR1 TCF3 TLX1 TLX3 TOX TP53 UBA2 USP9X XBP1 ZEB2 ZFP36L2 ZNF384 ZNF521
Column: 41375_2024_2403_MOESM2_ESM.xlsx-S1_List_of_ALL_drivers-Supplementary_Table_S1_List_of_ALL_driver_genes_used_to_identify_potentially_pathogenic_mutations

Genes (33): AFF3 ATM ATRX BCL11B BRIP1 CNOT3 CREBBP CRLF2 CTCF FLT3 IKZF1 IRS4 KDM6A KMT2D KRAS LMO1 MLLT10 NIPBL NR3C1 NRAS NSD2 NT5C2 PHF6 PTEN PTPN11 RB1 RUNX1 SH2B3 SH3GL1 TP53 UBA2 ZEB2 ZNF521
Column: 41375_2024_2403_MOESM2_ESM.xlsx-S13_Pathogenic_SBS-Unnamed_8

Paper: PMC11518985
